Paper: PMC8564634
Gene lists read by software from the paper's tables and supplementary files (Rummagene). Names were converted to human gene symbols, whatever the organism studied; row order is not kept.

Column: MOL2-15-3062-s002.xlsx-si_ST7vssi_Control_deg_all-gene_id
Caption: performed RNA‐seq analysis in BxPC‐3 cells with or without ST7 silencing (Fig. S2A,B, Table **S4**)  Table S4. RNA‐seq of ST7. Fig. S1. ST7 is the binding partner of MIB1. Fig. S2. RNA‐seq analysis of BxPC‐3 cells  Click here for additional data file
Genes (156): AHCYL1, CLDND1, RAB10, MAPK1, DTL, NACC1, KIF3B, EAF1, BNIP3, ST7, GLP2R, PDE2A, HK2, UHMK1, CSRP1, ACSL3, MFSD6, MYLK, HEATR5A, MYO1E, SPG21, CARNMT1, PNRC1, VCL, FZD6, TMEM14B, CTSZ, CRTC3, PTDSS1, DCTN5, IL27RA, SKI, SNX4, GTF2F1, RRM2B, MED28, SPTSSA, SEPTIN2, SLC16A6, HSDL2, MESD, JOSD1, UGDH, H2BC12, GTF3C4, OGDH, PAK2, PIK3C2B, HIP1, TCF3, HMGCS1, VAV3, TFRC, ZW10, DCAF12, PMEPA1, SPINK5, RMDN3, PCNX3, MMGT1, EPN2, RBMS2, HEG1, MUC13, MARCKS, SCIN, SLC4A7, ITGAV, TGFBI, TPM4, NAA30, PRG4, TMEM14C, RPA1, SERPINE2, NFATC3, VPS54, VWA5A, DENND6A, MSN, CBS, LIMK1, UBE3B, IGFBP7, RBSN, NMD3, SCARB2, PKP4, TRUB1, BET1, TRAM1, GNPTAB, SESN3, NFKBIZ, DHX33, ALPP, STK17A, EFEMP1, IQGAP1, CLPTM1L, KDM2B, G3BP2, SERPINE1, SENP2, PTPRJ, CDC25A, ADAM15, PPP2CB, KDELR2, ERGIC1, CRMP1, NIPA1, AARS1, TMEM109, SLC38A12, ABCC4, TXNIP, MADD, ABL2, C3, SOCS3, MKNK2, CDKN1A, SPRING1, LGR4, SNCA, LPCAT1, LIMA1, FHL2, BMP2, BCL3, LIMCH1, MFHAS1, FNDC3A, SUSD6, KDM1A, CTSB, DDAH1, TOB1, TIMP2, SLC7A5, GXYLT1, IGFBP3, UBP1, TXNRD1, EI24, WASF1, CASP7, RGS19, STARD4, GPD1L, STAU1, AHNAK, FOXP4, NCEH1, GANAB

Column: MOL2-15-3062-s002.xlsx-si_ST7vssi_Control_deg_all-gene_name
Genes (157): SLC16A6, DDAH1, NMD3, UBE3B, SNCA, HMGCS1, BET1, VPS54, SNX4, RMDN3, KDM1A, PNRC1, TPM4, RBSN, PMEPA1, PDE2A, MARCKS, MAPK1, ABCC4, CSRP1, STAU1, SLC38A12, CRTC3, TMEM14C, MYLK, TCF3, SESN3, MT-ND6, KDM2B, DENND6A, MFHAS1, GNPTAB, NFKBIZ, TGFBI, MYO1E, SPTSSA, OGDH, CTSZ, ACSL3, DCAF12, ADAM15, NIPA1, PCNX3, RPA1, ABL2, SPRING1, TRUB1, ITGAV, GTF3C4, STARD4, MUC13, BMP2, RAB10, EI24, BCL3, CASP7, TOB1, CRMP1, CBS, SCARB2, MT-ND5, AHCYL1, LIMK1, FOXP4, SERPINE1, FNDC3A, CTSB, ALPP, LIMCH1, TMEM14B, SLC4A7, ST7, MED28, MSN, KDELR2, SERPINE2, TMEM109, WASF1, IGFBP7, CARNMT1, HIP1, PPP2CB, STK17A, HSDL2, AHNAK, PTDSS1, SOCS3, DTL, HK2, IGFBP3, UBP1, EPN2, NAA30, NACC1, PTPRJ, RGS19, TXNIP, PIK3C2B, HEATR5A, PRG4, VAV3, IQGAP1, RRM2B, DHX33, CDKN1A, PAK2, EFEMP1, NFATC3, DCTN5, FHL2, SUSD6, GANAB, NCEH1, FZD6, G3BP2, VWA5A, LPCAT1, RBMS2, IL27RA, TIMP2, SLC7A5, CDC25A, SPINK5, TRAM1, SPG21, LGR4, MKNK2, TXNRD1, SENP2, CLPTM1L, MMGT1, JOSD1, SCIN, C3, KIF3B, TFRC, MESD, LIMA1, H2BC12, GTF2F1, CLDND1, MFSD6, MADD, VCL, UGDH, ZW10, ERGIC1, GLP2R, HEG1, BNIP3, AARS1, PKP4, EAF1, GPD1L, GXYLT1, SKI, UHMK1
